Gene lists read by software from the paper's tables and supplementary files (Rummagene). Names were converted to human gene symbols, whatever the organism studied; row order is not kept.

Genes (8): CDX2, CREB1, HIF1A, HNF1A, HNF1B, HNF4A, JUN, SP3
Column: GHFBB-13-374.nxml--Transcription_factor
Caption: and HNF1B were found to be regulating the expression of the ACE2 target gene (**Table 2**)  Enriched transcription factors for the 176 genes listHNF4AHNF1AHNF1BCDX2JUNHIF1ACREB1SP3

Paper: PMC7682973
